Paper: PMC9441794
Source: Rummagene, which extracts columns of genes from supplementary tables. Genes are given as human symbols even where the study used another organism, and not in the table's order.

Column: Data_Sheet_1.docx-3-Closest_Gene
Caption: level of genome-wide significance (p < 5 × 10–8) (18) were identified as IVs (**Supplementary Table 1**)  Click here for additional data file
Genes (9): AHR, AKAP6, GCKR, MC4R, MLXIPL, OR8U8, POR, SEC16B, TMEM18
